Paper: PMC3680388
Gene lists read by software from the paper's tables and supplementary files (Rummagene). Names were converted to human gene symbols, whatever the organism studied; row order is not kept.

Column: pone.0066131.s001.xls-LWRN__and_8Gv5G_comp-ENSG
Caption: donors cultured at the same glucose concentration in standard medium (Figure 4A and 4B, **Table S1**)  mRNAs regulated by at least 1.5-fold in either direction, assessed by RNA-sequencing, in both of 2 separate islet preparations. Two islet preparations (from different donors) were subjected to RNA-sequencing; within each preparation, subsets of islets were treated with 5 or 8 mM glucose, 8 mM glucose +5 mM LiCl or 8 mM glucose together with L-WRN+. RNA preparation and analysis are documented in the main Methods text. The Table shows those mRNAs regulated similarly in both islet preparations between 8 mM glucose/L-WRN+ and 8 mM glucose alone (fold change of at least 50%, in the same direction); separate columns denote those mRNAs for which changes of this magnitude were observed between 8 mM glucose alone and 5 mM glucose. Read count data (normalized for differences in the total reads obtained for each sample) are given for 5 mM glucose, 8 mM glucose and 8 mM glucose/L-WRN+ conditions for each islet preparation.(XLS)  Click here for additional data file
Genes (1879): A1CF, A2M, ABCA1, ABCA10, ABCA13, ABCA2, ABCA3, ABCA5, ABCA7, ABCC4, ABCC8, ABCC9, ABHD16A, ABI3, ABLIM1, ABLIM2, ABLIM3, ACACB, ACAP1, ACAT2, ACD, ACHE, ACLY, ACOT7, ACP3, ACP5, ACSS1, ACTC1, ACTG1, ACVRL1, ACY3, ADAM12, ADAM22, ADAM8, ADAMTS10, ADAMTS5, ADAMTS6, ADAMTSL1, ADAMTSL2, ADAMTSL3, ADCY3, ADCYAP1R1, ADD2, ADGRA1, ADGRB1, ADGRF5, ADGRG1, ADGRG2, ADGRG5, ADGRV1, ADH6, ADIRF, ADISSP, ADM2, ADORA1, ADORA2B, ADRA1B, ADRA2C, ADRB2, AFF1, AGT, AHI1, AHNAK, AHNAK2, AHR, AHRR, AIF1L, AJUBA, AK5, AKAP12, AKR1B10, AKR1B15, AKR1C3, AKR7A3, ALDH1A3, ALDH1L1, ALDH3A1, ALDH3A2, ALDOB, ALK, ALPK3, AMACR, AMDHD2, AMH, AMIGO2, AMT, AMY2B, AMZ1, ANGPT2, ANGPTL1, ANGPTL4, ANKAR, ANKRD1, ANKRD44, ANKRD53, ANLN, ANO1, ANP32B, ANXA1, ANXA10, ANXA2, ANXA3, ANXA9, AOPEP, AP2S1, APAF1, APBB1, APBB2, APCDD1, APCS, APLN, APOBEC2, APOBEC3B, APOD, APOL3, APOL4, AQP1, AQP8, ARFGEF3, ARHGAP10, ARHGAP24, ARHGAP6, ARHGEF15, ARHGEF39, ARL11, ARL17A, ARL5B, ARMCX4, ARRDC3, ASAP1, ASB16, ASB4, ASB9, ASCL1, ASF1B, ASIC1, ASIC2, ATF3, ATF4, ATF5, ATF7IP, ATOH8, ATP10D, ATP13A3, ATP1B2, ATP2B2, ATP2C2, ATP6AP2, ATP6V1B1, ATP7A, ATP8A1, ATP9A, AURKA, AURKB, AURKC, AVPR1A, AXIN2, AXL, B3GNT7, B3GNT9, B4GALNT1, B4GALNT4, BAAT, BARHL1, BASP1, BBS12, BCAT2, BCL2, BCL6B, BCL7C, BCOR, BCR, BDH1, BEGAIN, BEST1, BEST3, BICD1, BIRC5, BLTP3B, BLZF1, BMF, BMP4, BMP5, BMPER, BMPR2, BNIP5, BRCA1, BRI3, BRS3, BTBD19, BTG3, BUB1, BUB1B, C14orf132, C16orf54, C1D, C1QL1, C1QTNF3, C1orf162, C1orf35, C1orf54, C21orf91, C22orf42, C2CD4A, C2CD4B, C3, C3orf70, C4BPA, C4orf33, C9orf152, CA12, CA2, CABP7, CACNA1D, CACNA1I, CACNA2D2, CACYBP, CADM1, CADM3, CALCB, CAMLG, CARD11, CARMIL2, CASD1, CASP1, CASR, CATSPERB, CATSPERD, CAV1, CAVIN1, CAVIN2, CAVIN3, CBR1, CBS, CBX2, CCDC102B, CCDC158, CCDC171, CCDC181, CCDC184, CCDC198, CCDC28B, CCDC3, CCDC30, CCDC34, CCDC74B, CCDC82, CCDC85A, CCDC85B, CCKBR, CCL22, CCL28, CCN1, CCN4, CCNB1, CCNB2, CCND1, CCNE1, CCNF, CCR1, CCR7, CCR8, CCSER1, CCT4, CD109, CD163, CD163L1, CD209, CD300A, CD4, CD5, CD52, CD9, CDC20, CDC25A, CDC45, CDC6, CDCA3, CDCA4, CDCA5, CDCA7L, CDCA8, CDH10, CDH11, CDH13, CDH17, CDH23, CDH5, CDH6, CDK1, CDK2, CDK4, CDK5R2, CDKL5, CDKN1A, CDKN1C, CDKN3, CDT1, CDYL2, CEACAM5, CEACAM7, CEBPB, CEBPG, CEL, CELA2A, CELA2B, CELA3A, CELA3B, CENPF, CENPH, CENPM, CENPN, CENPW, CEP128, CEP57L1, CERS6, CFAP144, CFAP44, CFAP68, CFAP90, CFB, CFC1, CGREF1, CHAF1A, CHAF1B, CHCHD3, CHD3, CHD5, CHEK2, CHRDL2, CHRM3, CHRM4, CHRNA2, CHST15, CHST9, CHTF18, CIART, CILP, CIMAP1B, CIMAP3, CINP, CIROZ, CITED2, CKS1B, CKS2, CLDN11, CLDN2, CLDN5, CLDN9, CLEC14A, CLEC2B, CLIC2, CLN6, CLOCK, CLPS, CLSPN, CLSTN2, CLSTN3, CMKLR1, CMTM1, CNGA3, CNGA4, CNIH2, CNKSR2, CNMD, CNN2, CNP, CNR1, CNTN1, CNTN4, CNTN5, CNTNAP5, COL10A1, COL13A1, COL1A1, COL1A2, COL5A1, COL5A2, COL6A1, COL6A2, COL6A6, COL7A1, COL8A1, COL8A2, COLEC11, COLGALT2, COMP, CORO1C, CORO6, COXFA4L2, CP, CPA1, CPA2, CPAP, CPB1, CPD, CPE, CPEB2, CPEB3, CPED1, CPNE2, CPNE3, CPNE4, CPVL, CPXM2, CRACD, CREB3L2, CREG1, CREM, CRH, CRIP2, CRLF1, CRTAP, CRYBG1, CRYBG2, CSDC2, CSNK2A2, CSRNP1, CSRNP3, CTNS, CTPS1, CTRB1, CTRB2, CTRC, CTRL, CTSC, CTSF, CTSK, CUBN, CUZD1, CXCL12, CXCL6, CXXC4, CYB5A, CYB5B, CYB5R2, CYB5R4, CYGB, CYP17A1, CYP1A1, CYP2S1, CYP39A1, CYTH3, DAAM2, DAB1, DAB2, DACT3, DAPK2, DAPL1, DBF4, DBNDD1, DBP, DCBLD2, DCHS2, DCLK1, DCLK3, DCXR, DDIT3, DDR1, DDTL, DDX17, DDX39A, DEFB1, DENND4A, DEPP1, DERL3, DEUP1, DGKH, DHCR24, DHCR7, DHFR, DHRS2, DIPK2B, DIRAS2, DISP3, DKK4, DLC1, DLG2, DLGAP4, DLK2, DLL1, DMBT1, DNAH2, DNAH5, DNAH7, DNAH9, DNAJA4, DNAJB1, DNAJC22, DNER, DNMT3A, DNMT3B, DOCK10, DOCK5, DONSON, DPYD, DPYSL3, DRD2, DSN1, DTL, DTYMK, DUOX2, DUOXA2, DVL1, DVL2, DYRK3, DYSF, DZIP1L, E2F1, E2F2, EBF1, EBF2, EBP, ECEL1, ECT2, EDA, EDEM3, EDIL3, EDN1, EDN3, EDNRB, EEF1A2, EEF1D, EFHC1, EFR3B, EGFLAM, EGR1, EGR2, EHD2, EIF2S3, EIF3J, EIF4B, EIF6, ELAPOR1, ELMO1, ELOVL2, EMB, EMCN, EMILIN1, EMILIN2, EML6, EMP1, EMP3, ENOX1, ENPEP, ENPP4, ENTPD3, ENTPD7, ENTREP1, EPHA2, EPHB3, ERFE, ERICH3, ERLEC1, ERO1B, ERP27, ERV3-1, ESAM, ESM1, ESPL1, ESR1, ESRRG, ESYT1, ETNK1, ETV1, ETV4, ETV5, EVA1C, EVPL, EXOSC5, EXPH5, EYA2, EZH2, F11, F2RL2, F3, FABP3, FAM107A, FAM111A, FAM120C, FAM131A, FAM133A, FAM135A, FAM163A, FAM167A, FAM168A, FAM169A, FAM43A, FAM76B, FANCA, FANCE, FANCF, FANCG, FANCI, FASN, FASTKD1, FBLN5, FBN1, FCGR2A, FDFT1, FEN1, FERMT1, FERMT3, FGA, FGB, FGF1, FGF2, FGFBP1, FGFR2, FGFR3, FGG, FHAD1, FHIT, FHL2, FHOD3, FIGN, FILIP1, FJX1, FLG, FLT1, FMN2, FMOD, FN1, FN3K, FNDC5, FNDC9, FOS, FOSL1, FOXF1, FOXM1, FOXQ1, FOXS1, FPR3, FRK, FRMPD1, FRY, FRYL, FSCN1, FSD1L, FST, FSTL4, FTH1, FTL, FURIN, FUT1, FYB2, GABRA3, GABRE, GABRP, GAD2, GADD45G, GALK1, GALNT10, GALNT14, GALNT7, GALNTL6, GAP43, GAS2, GAS2L1, GCAT, GCNT1, GDA, GDF15, GEMIN2, GFRA1, GGCT, GGH, GGT6, GHRL, GHSR, GIMAP4, GIMAP5, GINS1, GINS2, GINS4, GIPR, GIT1, GJA3, GJA4, GJB3, GJD2, GK5, GLDC, GLIPR1, GLIPR1L2, GLMN, GLO1, GLP1R, GLRA3, GLRX3, GLS2, GLT8D2, GMDS, GMFG, GMNN, GNA15, GNAS, GNB3, GNB4, GNG11, GNPDA1, GOLM2, GOLPH3, GORAB, GPD1, GPD2, GPLD1, GPM6A, GPNMB, GPR119, GPR135, GPR148, GPR19, GPR37, GPR39, GPR42, GPRIN2, GPSM1, GRAMD4, GREB1, GREM1, GREM2, GRHL3, GRIA4, GRIK2, GRIK3, GRIN2A, GRIN2D, GRIN3B, GRM1, GRTP1, GSE1, GSN, GSTA2, GSTM4, GSTP1, GTF2H2C, GTF3C1, GTSE1, GUCA2B, GUCY1A1, H1-4, H2AC20, H2AC25, H2AX, H2AZ1, H2BC18, H2BC21, H4C11, H4C3, HACE1, HAMP, HAPLN4, HAPSTR1, HAS2, HAUS4, HECTD2, HECW2, HEPACAM2, HEY1, HGF, HHATL, HIGD2A, HIPK1, HJURP, HK2, HLA-DPB1, HLA-DQB1, HLF, HMGA1, HMGB2, HMGCS2, HOPX, HOXB5, HPCAL1, HPCAL4, HPGD, HR, HRNR, HS1BP3, HSBP1L1, HSD11B1, HSD11B2, HSD17B14, HSD17B2, HSD17B8, HSP90AA1, HSP90AB1, HSPA12B, HSPA1B, HSPA1L, HSPA6, HSPA8, HSPB7, HTR1F, HTR3A, HUNK, HYDIN, IAPP, ICAM3, ID1, ID2, ID3, ID4, IDS, IER3, IER5, IFI27, IFIT3, IFNAR2, IFT70A, IFT81, IGBP1, IGF1, IGFBP3, IGFBP5, IGSF21, IGSF6, IGSF9B, IL11, IL13RA1, IL16, IL22RA1, IL24, IL32, IL6ST, IL7, ILDR2, IMPA2, INHBB, INKA1, INO80D, INPP5F, INSC, INSIG1, INSM1, INTS6L, IPMK, IQCN, IQGAP3, IRAG1, IRF8, ISLR, ITGA10, ITGA6, ITGA8, ITGA9, ITGAV, ITGB6, ITGBL1, ITM2B, ITPRIPL2, JAK2, JAKMIP1, JMY, JUNB, JUND, KANK4, KATNA1, KATNIP, KBTBD7, KCMF1, KCNA3, KCNA5, KCNA6, KCNC3, KCNC4, KCND1, KCNG3, KCNH1, KCNH4, KCNH7, KCNH8, KCNJ16, KCNJ5, KCNJ6, KCNK12, KCNK15, KCNK3, KCNS3, KCNT2, KCTD12, KCTD13, KDR, KHK, KIAA0319, KIAA1755, KIAA1958, KIF11, KIF18B, KIF20A, KIF20B, KIF22, KIF23, KIF24, KIF26A, KIF26B, KIF2C, KIF4A, KIF5A, KIF5C, KIFC1, KIRREL3, KLB, KLF10, KLF15, KLF2, KLF6, KLHDC8A, KLHL15, KLHL21, KLHL28, KLHL3, KLHL35, KLHL41, KLK10, KMT2D, KNDC1, KNSTRN, KNTC1, KPNA2, KRT15, KRT17, KRT19, KRT23, KRT8, KSR2, KY, LAD1, LAMA4, LAMP3, LAPTM4B, LARGE2, LBX2, LCA5, LCA5L, LCOR, LCORL, LCP1, LDHB, LDLRAD1, LDLRAD4, LENG8, LETM2, LGALS1, LGALS3, LGI2, LHFPL2, LHFPL6, LIG1, LIG4, LILRA5, LILRB5, LIMCH1, LMBRD2, LMCD1, LMNB1, LMO1, LMO3, LMOD1, LOX, LOXL2, LOXL4, LPAR2, LPL, LRFN2, LRP11, LRR1, LRRC10B, LRRC2, LRRC32, LRRC34, LRRC45, LRRC58, LRRC66, LRRK2, LRRN3, LRRN4, LRRTM2, LRRTM3, LSAMP, LSS, LTAP1, LTB4R, LTBP2, LTN1, LURAP1L, LY6G5B, LYPD5, MACF1, MACROD1, MAD2L1, MAGED1, MAGI1, MALL, MAMDC2, MAN1A1, MAN1C1, MAP2, MAP3K2, MAPK4, MARCHF4, MAT1A, MATCAP1, MB, MBNL1, MBNL3, MBOAT4, MCAM, MCC, MCHR1, MCM10, MCM2, MCM3, MCM4, MCM5, MCM6, MCM7, MCM8, MCRIP1, MCRIP2, MDFI, MDP1, MED12L, MEF2C, MEGF9, MELK, MEP1B, MET, MGST1, MICA, MINPP1, MIS18A, MKI67, MKNK2, MLKL, MLLT1, MLLT11, MMP1, MMP3, MMP9, MMRN1, MON2, MORC4, MPZ, MPZL2, MRC2, MRE11, MRGPRF, MRGPRX3, MRPL10, MRPS2, MSANTD4, MSI2, MT1A, MT1E, MT1F, MT1G, MT1H, MT1M, MT1X, MT2A, MTCL1, MTFP1, MTHFD1, MTHFD2, MTUS1, MUC13, MUC3A, MUC6, MVD, MYBL2, MYBPHL, MYC, MYCN, MYH14, MYH7, MYL9, MYLK4, MYO18B, MYOM1, MYT1L, NABP1, NACAD, NALCN, NALF1, NAV1, NAV2, NBEA, NBEAL1, NBEAL2, NCALD, NCAN, NCAPG2, NCAPH, NCF4, NCKAP1L, NCOA2, NCOA3, NDFIP1, NECTIN3, NEFM, NEGR1, NEK2, NELL2, NEMP1, NEU3, NEURL2, NEXMIF, NEXN, NFAM1, NFASC, NFIX, NFKBIZ, NGFR, NHLRC1, NHS, NID2, NKD1, NKD2, NKX2-3, NLE1, NLGN1, NLN, NME1, NMT2, NNMT, NOB1, NOCT, NOP58, NOS3, NPAS1, NPAS4, NPC2, NPHP4, NPHS1, NPM1, NPR1, NPTX1, NPTX2, NQO1, NQO2, NR0B1, NR1D1, NR2C2AP, NR2F1, NR4A2, NR4A3, NRGN, NRIP1, NRM, NRSN1, NSA2, NSG1, NSG2, NT5E, NTAN1, NTN1, NTNG2, NTRK2, NUAK1, NUCB2, NUDC, NUDT1, NUDT8, NUSAP1, NWD1, NXPH3, OAF, OAZ3, OGT, OLA1, OLFML1, OLFML2B, OPCML, OPRD1, ORAI2, ORC1, ORC6, OSBPL3, OSGIN1, OTOGL, OXA1L, P2RX2, P2RY1, P2RY8, P4HA3, PA2G4, PABPC4, PAG1, PAK3, PAK5, PALD1, PAM, PAMR1, PAPSS2, PAQR4, PARM1, PARP9, PAX4, PBLD, PCDH17, PCDHA10, PCDHA5, PCDHA6, PCDHA7, PCDHA8, PCDHB10, PCDHB11, PCDHB12, PCDHB15, PCDHB3, PCDHB7, PCDHB8, PCDHB9, PCDHGA1, PCDHGA10, PCDHGA2, PCDHGA5, PCDHGA7, PCDHGB1, PCDHGC4, PCDHGC5, PCK1, PCLAF, PCSK1, PCYT2, PDE1B, PDE3A, PDE3B, PDE4C, PDE4D, PDE7B, PDGFRA, PDGFRL, PDIA2, PDLIM4, PDZK1, PDZRN4, PEAR1, PEG3, PER3, PGD, PGGT1B, PGM2L1, PGM5, PGP, PHC3, PHF1, PHF19, PHF7, PHGDH, PHKG1, PHLDA1, PHLDA2, PHTF2, PHYH, PHYHD1, PIEZO2, PIGZ, PIK3R5, PIM1, PIM3, PIMREG, PIPOX, PITPNM1, PITPNM3, PKD2, PKMYT1, PKN3, PKNOX2, PLA1A, PLA2G1B, PLA2G7, PLAAT1, PLAC8, PLAU, PLCH2, PLEKHA4, PLEKHA6, PLEKHF1, PLEKHF2, PLEKHG4, PLEKHH1, PLEKHM3, PLK1, PLK2, PLOD2, PLPP3, PLPP4, PLTP, PLVAP, PLXNA4, PLXNB1, PMP22, PNLIP, PNLIPRP1, PNRC2, POC1A, PODN, POLA2, POLE4, POLR1D, POLR1E, POLR3K, POMK, PON1, POTEI, POU2F2, POU3F1, PPARG, PPIA, PPIF, PPIL6, PPM1E, PPM1K, PPP1CB, PPP1R15A, PPP1R1A, PPP1R1C, PPP1R3B, PPP1R3C, PPP2R2B, PRC1, PRCP, PREX1, PRG4, PRKAA1, PRKACB, PRKAR1A, PRKAR2B, PRKCA, PRKCH, PRKX, PRODH, PROS1, PROSER2, PROX1, PRR11, PRR22, PRSS1, PRSS3, PRUNE2, PRXL2A, PSAT1, PSIP1, PSMC3IP, PTAR1, PTGDS, PTGER4, PTGIR, PTGS2, PTN, PTPRB, PTPRD, PTPRU, PTPRZ1, PTTG1, PUS7L, PWWP3B, PXDC1, PYCARD, PYGL, QPCT, QPRT, RAB15, RAB19, RAB27A, RAB32, RAB3B, RAB3IL1, RAB42, RABGGTB, RACGAP1, RACK1, RAD51, RAD54L, RALYL, RAMP1, RANBP1, RASA2, RASAL3, RASD1, RASIP1, RASSF3, RBL1, RBM11, RBMS3, RC3H1, RCAN3, RCC1, RCL1, RCSD1, RECQL4, REEP1, REEP6, REG1A, REG1B, REG3A, REG3G, REL, REM2, RENBP, RFC2, RFC3, RFC5, RFLNB, RFTN1, RFX3, RGCC, RGS10, RGS16, RGS2, RGS22, RGS4, RGS7BP, RGS9, RHBDL2, RHD, RHNO1, RHOBTB3, RHOD, RHOG, RHOU, RIMS4, RMDN2, RMND1, RNASEH2A, RNASEH2B, RNF128, RNF150, RNF183, RNF186, RNF187, RNF19A, RPH3A, RPL11, RPL22, RPL22L1, RPL23, RPL24, RPL26, RPL35, RPL36, RPL36A, RPL36AL, RPL37, RPL39L, RPL7, RPL9, RPLP2, RPP40, RPS15A, RPS16, RPS18, RPS4Y1, RPSA, RPUSD4, RRAGC, RRAGD, RRM1, RRM2, RRS1, RSAD2, RSPH4A, RTN4R, RTP4, RUNX1, RUNX2, RXRG, S100A10, S100A14, S100A16, S100A4, S100A6, S100A8, S1PR1, SAA1, SAE1, SALL4, SAMD11, SAMD3, SAP30, SAPCD2, SARS1, SAT2, SBK2, SCG2, SCN1B, SCN3A, SCN4B, SCN8A, SCN9A, SCTR, SDK2, SEC11C, SEL1L3, SEMA3C, SEMA3F, SEMA4B, SEMA6D, SEPTIN1, SEPTIN4, SERPINB2, SERPINE2, SERPINF1, SERTAD4, SERTM1, SFN, SFRP1, SFRP2, SFT2D2, SFXN4, SFXN5, SGCB, SGCZ, SGMS2, SH3BP4, SH3RF3, SH3TC2, SHCBP1, SHISA6, SHISA7, SHISAL1, SHMT1, SHMT2, SIGMAR1, SIK1, SIK2, SIL1, SIVA1, SIX4, SKA1, SKIL, SLC12A5, SLC13A4, SLC16A2, SLC16A6, SLC17A6, SLC17A7, SLC17A9, SLC18A2, SLC19A1, SLC25A34, SLC26A2, SLC26A8, SLC26A9, SLC2A13, SLC2A2, SLC2A4RG, SLC30A8, SLC35D3, SLC35F3, SLC35F4, SLC35G2, SLC36A4, SLC38A3, SLC38A5, SLC38A8, SLC39A10, SLC39A14, SLC39A5, SLC41A2, SLC43A1, SLC43A2, SLC43A3, SLC44A5, SLC45A3, SLC49A4, SLC4A5, SLC4A8, SLC5A1, SLC5A3, SLC5A4, SLC6A17, SLC6A4, SLC6A6, SLC7A4, SLC8A1, SLC9B2, SLCO2B1, SLCO4A1, SLCO5A1, SLF1, SLFN13, SLIT2, SMAD6, SMAD7, SMAD9, SMAGP, SMARCA1, SMIM29, SMOC1, SMPDL3A, SMTN, SMYD5, SNAI1, SNAP25, SNAPC2, SNORC, SNTA1, SNX8, SOCS1, SORCS2, SOWAHC, SOX18, SOX5, SPAG1, SPAG5, SPC24, SPEG, SPICE1, SPIN4, SPN, SPOCD1, SPOCK1, SPP1, SPRED3, SPRY1, SPRY3, SPSB1, SPTB, SPTLC3, SQSTM1, SRGN, SRPX2, SSTR1, ST8SIA1, ST8SIA3, STAT3, STC1, STC2, STMN1, STON1, STT3B, STX1A, SUGCT, SULF1, SULF2, SUSD2, SUSD4, SUV39H1, SVEP1, SYCN, SYDE1, SYF2, SYN1, SYNDIG1L, SYNGR4, SYNJ1, SYT16, SYT4, SYT5, SYT8, SYTL2, SYTL3, SZT2, TACC3, TAF1A, TAF1D, TAF9B, TAGLN, TALDO1, TAMM41, TANC2, TAOK1, TBC1D12, TBC1D31, TBC1D8B, TBX2, TBX3, TCAF2, TCF19, TCF21, TCF7, TCN1, TEDC2, TEKT2, TENM1, TENM4, TENT5A, TENT5C, TEP1, TF, TFAP4, TFF1, TFPI2, TGFB1, TGFBI, TGFBR2, TGM2, THBS2, THBS4, THEM5, THY1, TIE1, TIFA, TIGD3, TIMM13, TIMM9, TINCR, TK1, TKT, TLL2, TM4SF1, TM4SF18, TM6SF2, TMA16, TMEM119, TMEM130, TMEM132B, TMEM164, TMEM184A, TMEM200A, TMEM212, TMEM26, TMEM273, TMEM37, TMEM45A, TMEM52, TMEM64, TMEM65, TMEM69, TMOD1, TMPO, TMPRSS13, TMPRSS6, TMT1B, TMTC1, TNFAIP6, TNFRSF10A, TNFRSF11A, TNFRSF1B, TNNC1, TNNI2, TNS4, TOM1L2, TOMM20, TOMM34, TOMM40, TONSL, TOP2A, TOPBP1, TOR4A, TP53BP1, TPD52L1, TPH2, TPPP3, TPRN, TPX2, TREM1, TRIB3, TRIM16, TRIM9, TRIP13, TRO, TROAP, TRPC6, TRPM3, TRPM5, TRPM6, TRPV2, TRPV3, TSC22D1, TSPAN1, TSPAN11, TSPAN12, TSPAN4, TSPYL5, TSSK4, TSSK6, TTBK1, TTC7B, TTLL3, TUBA1A, TUBA1C, TUBB4A, TUBB6, TXN, TXNDC11, TXNRD1, TXNRD3, TYMS, TYRO3, TZMP1, UAP1L1, UBA6, UBE2C, UBE2T, UBL4A, UBN2, UBXN1, UBXN10, UCN3, UGDH, UGT2B15, UGT2B7, UNC13A, UNC5A, UNC5C, UNC5CL, UNC5D, UNC80, UPK1B, UQCRFS1, USP15, USP35, USP43, UTP14A, VAT1L, VAV3, VDR, VNN1, VOPP1, VPS13C, VSIG8, VWA5B1, VWA7, VWC2L, WBP2, WBP2NL, WDFY2, WDFY3, WDR44, WDR62, WDR76, WDSUB1, WHRN, WNK3, WNT5A, WNT7A, WSCD2, XPR1, XYLT1, YARS1, YBX3, YEATS4, ZBTB26, ZBTB7C, ZC3H12A, ZC3H12C, ZC3H8, ZCCHC12, ZCWPW1, ZDHHC17, ZDHHC2, ZDHHC20, ZDHHC23, ZEB2, ZFAND4, ZFHX4, ZFR2, ZG16B, ZNF189, ZNF300, ZNF334, ZNF354C, ZNF365, ZNF366, ZNF367, ZNF441, ZNF462, ZNF485, ZNF503, ZNF524, ZNF540, ZNF581, ZNF583, ZNF644, ZNF681, ZNF711, ZNF774, ZNG1B, ZPLD1, ZSCAN12, ZSCAN23, ZSWIM5, ZWINT, ZXDB

Column: pone.0066131.s001.xls-LWRN__and_8Gv5G_comp-gene_symbol
Genes (1903): A1CF, A2M, ABCA1, ABCA10, ABCA13, ABCA2, ABCA3, ABCA5, ABCA7, ABCC4, ABCC8, ABCC9, ABHD16A, ABI3, ABLIM1, ABLIM2, ABLIM3, ACACB, ACAP1, ACAT2, ACD, ACHE, ACLY, ACOT7, ACP3, ACP5, ACSS1, ACTC1, ACTG1, ACVRL1, ACY3, ADAM12, ADAM22, ADAM8, ADAMTS10, ADAMTS5, ADAMTS6, ADAMTSL1, ADAMTSL2, ADAMTSL3, ADCY3, ADCYAP1R1, ADD2, ADGRA1, ADGRB1, ADGRF5, ADGRG1, ADGRG2, ADGRG5, ADGRV1, ADH6, ADIRF, ADISSP, ADM2, ADORA1, ADORA2B, ADRA1B, ADRA2C, ADRB2, AFF1, AGT, AHI1, AHNAK, AHNAK2, AHR, AHRR, AIF1L, AJUBA, AK5, AKAP12, AKR1B10, AKR1B15, AKR1C3, AKR7A3, ALDH1A3, ALDH1L1, ALDH3A1, ALDH3A2, ALDOB, ALK, ALPK3, AMACR, AMDHD2, AMH, AMIGO2, AMT, AMY2B, AMZ1, ANGPT2, ANGPTL1, ANGPTL4, ANKAR, ANKRD1, ANKRD44, ANKRD53, ANLN, ANO1, ANP32B, ANXA1, ANXA10, ANXA2, ANXA3, ANXA9, AOPEP, AP2S1, APAF1, APBB1, APBB2, APCDD1, APCS, APLN, APOBEC2, APOBEC3B, APOD, APOL3, APOL4, AQP1, AQP8, ARFGEF3, ARHGAP10, ARHGAP24, ARHGAP6, ARHGEF15, ARHGEF39, ARL11, ARL17A, ARL5B, ARMCX4, ARRDC3, ASAP1, ASB16, ASB4, ASB9, ASCL1, ASF1B, ASIC1, ASIC2, ATF3, ATF4, ATF5, ATF7IP, ATOH8, ATP10D, ATP13A3, ATP1B2, ATP2B2, ATP2C2, ATP6AP2, ATP6V1B1, ATP7A, ATP8A1, ATP9A, AURKA, AURKB, AURKC, AVPR1A, AXIN2, AXL, B3GNT7, B3GNT9, B4GALNT1, B4GALNT4, BAAT, BARHL1, BASP1, BBS12, BCAT2, BCL2, BCL6B, BCL7C, BCOR, BCR, BDH1, BEGAIN, BEST1, BEST3, BICD1, BIRC5, BLTP3B, BLZF1, BMF, BMP4, BMP5, BMPER, BMPR2, BNIP5, BRCA1, BRI3, BRS3, BTBD19, BTG3, BUB1, BUB1B, C14orf132, C16orf54, C1D, C1QL1, C1QTNF3, C1orf162, C1orf35, C1orf54, C21orf91, C22orf42, C2CD4A, C2CD4B, C3, C3orf70, C4BPA, C4orf33, C9orf152, CA12, CA2, CABP7, CACNA1D, CACNA1I, CACNA2D2, CACYBP, CADM1, CADM3, CALCB, CAMLG, CARD11, CARMIL2, CASD1, CASP1, CASR, CASTOR2, CATSPERB, CATSPERD, CAV1, CAVIN1, CAVIN2, CAVIN3, CBR1, CBS, CBX2, CCDC102B, CCDC158, CCDC171, CCDC181, CCDC184, CCDC198, CCDC28B, CCDC3, CCDC30, CCDC34, CCDC74B, CCDC82, CCDC85A, CCDC85B, CCKBR, CCL22, CCL28, CCL3, CCN1, CCN4, CCNB1, CCNB2, CCND1, CCNE1, CCNF, CCR1, CCR7, CCR8, CCSER1, CCT4, CD109, CD163, CD163L1, CD209, CD300A, CD4, CD5, CD52, CD9, CDC20, CDC25A, CDC45, CDC6, CDCA3, CDCA4, CDCA5, CDCA7L, CDCA8, CDH10, CDH11, CDH13, CDH17, CDH23, CDH5, CDH6, CDK1, CDK2, CDK4, CDK5R2, CDKL5, CDKN1A, CDKN1C, CDKN3, CDT1, CDYL2, CEACAM5, CEACAM7, CEBPB, CEBPG, CEL, CELA2A, CELA2B, CELA3A, CELA3B, CENPF, CENPH, CENPM, CENPN, CENPW, CEP128, CEP57L1, CERS6, CFAP144, CFAP44, CFAP68, CFAP90, CFB, CFC1, CGREF1, CHAF1A, CHAF1B, CHCHD3, CHD3, CHD5, CHEK2, CHRDL2, CHRM3, CHRM4, CHRNA2, CHST15, CHST9, CHTF18, CIART, CILP, CIMAP1B, CIMAP3, CINP, CIROZ, CITED2, CKS1B, CKS2, CLDN11, CLDN2, CLDN5, CLDN9, CLEC14A, CLEC2B, CLIC2, CLN6, CLOCK, CLPS, CLSPN, CLSTN2, CLSTN3, CMKLR1, CMTM1, CNGA3, CNGA4, CNIH2, CNKSR2, CNMD, CNN2, CNP, CNR1, CNTN1, CNTN4, CNTN5, CNTNAP5, COL10A1, COL13A1, COL1A1, COL1A2, COL5A1, COL5A2, COL6A1, COL6A2, COL6A6, COL7A1, COL8A1, COL8A2, COLEC11, COLGALT2, COMP, CORO1C, CORO6, COXFA4L2, CP, CPA1, CPA2, CPAP, CPB1, CPD, CPE, CPEB2, CPEB3, CPED1, CPNE2, CPNE3, CPNE4, CPVL, CPXM2, CRACD, CREB3L2, CREG1, CREM, CRH, CRIP2, CRLF1, CRTAP, CRYBG2, CSDC2, CSNK2A2, CSRNP1, CSRNP3, CTNS, CTPS1, CTRB1, CTRB2, CTRC, CTRL, CTSC, CTSF, CTSK, CUBN, CUZD1, CXCL12, CXCL6, CXXC4, CYB5A, CYB5B, CYB5R2, CYB5R4, CYGB, CYP17A1, CYP1A1, CYP2S1, CYP39A1, CYTH3, DAAM2, DAB1, DAB2, DACT3, DAPK2, DAPL1, DBF4, DBNDD1, DBP, DCBLD2, DCHS2, DCLK1, DCLK3, DCXR, DDIT3, DDR1, DDTL, DDX17, DDX39A, DEFB1, DENND4A, DEPP1, DERL3, DEUP1, DGKH, DHCR24, DHCR7, DHFR, DHRS2, DIPK2B, DIRAS2, DISP3, DKK4, DLC1, DLG2, DLGAP4, DLK2, DLL1, DMBT1, DNAH2, DNAH5, DNAH7, DNAH9, DNAJA4, DNAJB1, DNAJC22, DNER, DNMT3A, DNMT3B, DOCK10, DOCK5, DONSON, DPYD, DPYSL3, DRD2, DSN1, DTL, DTYMK, DUOX2, DUOXA2, DVL1, DVL2, DYRK3, DYSF, DZIP1L, E2F1, E2F2, EBF1, EBF2, EBP, ECEL1, ECT2, EDA, EDEM3, EDIL3, EDN1, EDN3, EDNRB, EEF1A2, EEF1D, EFHC1, EFR3B, EGFLAM, EGR1, EGR2, EHD2, EIF2S3, EIF3J, EIF4B, EIF6, ELAPOR1, ELMO1, ELOVL2, EMB, EMCN, EMILIN1, EMILIN2, EML6, EMP1, EMP3, ENOX1, ENPEP, ENPP4, ENTPD3, ENTPD7, ENTREP1, EPHA2, EPHB3, ERFE, ERICH3, ERLEC1, ERO1B, ERP27, ERV3-1, ESAM, ESM1, ESPL1, ESR1, ESRRG, ESYT1, ETNK1, ETV1, ETV4, ETV5, EVA1C, EVPL, EXOSC5, EXPH5, EYA2, EZH2, F11, F2RL2, F3, FABP3, FAM107A, FAM111A, FAM120C, FAM131A, FAM133A, FAM135A, FAM163A, FAM167A, FAM168A, FAM169A, FAM43A, FAM76B, FANCA, FANCE, FANCF, FANCG, FANCI, FASN, FASTKD1, FBLN5, FBN1, FCGR2A, FDFT1, FEN1, FER1L5, FERMT1, FERMT3, FFAR3, FGA, FGB, FGF1, FGF2, FGFBP1, FGFR2, FGFR3, FGG, FHAD1, FHIT, FHL2, FHOD3, FIGN, FILIP1, FJX1, FLG, FLT1, FMN1, FMN2, FMOD, FN1, FN3K, FNDC5, FNDC9, FOS, FOSL1, FOXF1, FOXM1, FOXQ1, FOXS1, FPR3, FRK, FRMPD1, FRY, FRYL, FSCN1, FSD1L, FST, FSTL4, FTH1, FTL, FURIN, FUT1, FYB2, GABRA3, GABRE, GABRP, GAD2, GADD45G, GALK1, GALNT10, GALNT14, GALNT7, GALNTL6, GAP43, GAS2, GAS2L1, GCAT, GCNT1, GDA, GDF15, GFRA1, GGCT, GGH, GGT6, GHRL, GHSR, GIMAP4, GIMAP5, GINS1, GINS2, GINS4, GIPR, GIT1, GJA3, GJA4, GJB3, GJD2, GK5, GLDC, GLIPR1, GLIPR1L2, GLMN, GLO1, GLP1R, GLRA3, GLRX3, GLS2, GLT8D2, GMDS, GMFG, GMNN, GNA15, GNAS, GNB3, GNB4, GNG11, GNPDA1, GOLM2, GOLPH3, GORAB, GPD1, GPD2, GPLD1, GPM6A, GPNMB, GPR119, GPR135, GPR148, GPR179, GPR19, GPR37, GPR39, GPRIN2, GPSM1, GRAMD4, GREB1, GREM1, GREM2, GRHL3, GRIA4, GRIK2, GRIK3, GRIN2A, GRIN2D, GRIN3B, GRM1, GRTP1, GSE1, GSN, GSTA2, GSTM4, GSTP1, GTF2H2C, GTF3C1, GTSE1, GUCA2B, GUCY1A1, H1-4, H2AC20, H2AC25, H2AX, H2AZ1, H2BC18, H2BC21, H4C11, H4C2, H4C3, H4C5, HACE1, HAMP, HAPLN4, HAPSTR1, HAS2, HAUS4, HECTD2, HECW2, HEPACAM2, HEY1, HGF, HHATL, HIGD2A, HIPK1, HJURP, HK2, HLA-DPB1, HLA-DQB1, HLF, HMGA1, HMGB2, HMGCS2, HOPX, HOXB5, HPCAL1, HPCAL4, HPGD, HR, HRNR, HS1BP3, HSBP1L1, HSD11B1, HSD11B2, HSD17B14, HSD17B2, HSD17B8, HSP90AA1, HSP90AB1, HSPA12B, HSPA1B, HSPA1L, HSPA6, HSPA8, HSPB7, HTR1F, HTR3A, HUNK, HYDIN, IAPP, ICAM3, ID1, ID2, ID3, ID4, IDS, IER3, IER5, IFI27, IFIT3, IFNAR2, IFT70A, IFT81, IGBP1, IGF1, IGFBP3, IGFBP5, IGSF21, IGSF6, IGSF9B, IL11, IL13RA1, IL16, IL22RA1, IL24, IL32, IL6ST, IL7, ILDR2, IMPA2, INHBB, INKA1, INO80D, INPP5F, INSC, INSIG1, INSM1, INTS6L, IPMK, IQCN, IQGAP3, IRAG1, IRF8, ISLR, ITGA10, ITGA6, ITGA8, ITGA9, ITGAV, ITGB6, ITGBL1, ITM2B, ITPRIPL2, JAK2, JAKMIP1, JMY, JUNB, JUND, KANK4, KATNA1, KATNIP, KBTBD7, KCMF1, KCNA3, KCNA5, KCNA6, KCNC3, KCNC4, KCND1, KCNG3, KCNH1, KCNH4, KCNH7, KCNH8, KCNJ16, KCNJ5, KCNJ6, KCNK12, KCNK15, KCNK3, KCNS3, KCNT2, KCTD12, KCTD13, KDR, KHK, KIAA0319, KIAA1958, KIF11, KIF18B, KIF20A, KIF20B, KIF22, KIF23, KIF24, KIF26A, KIF26B, KIF2C, KIF4A, KIF5A, KIF5C, KIFC1, KIRREL3, KLB, KLF10, KLF15, KLF2, KLF6, KLHDC8A, KLHL15, KLHL21, KLHL28, KLHL3, KLHL35, KLHL41, KLK10, KNDC1, KNSTRN, KNTC1, KPNA2, KRT15, KRT17, KRT19, KRT23, KRT8, KSR2, KY, LAD1, LAMA4, LAMP3, LAPTM4B, LARGE2, LBX2, LCA5, LCA5L, LCOR, LCORL, LCP1, LDHB, LDLRAD1, LDLRAD4, LENG8, LETM2, LGALS1, LGALS3, LGI2, LHFPL2, LHFPL6, LIG1, LIG4, LILRA5, LILRB5, LIMCH1, LMBRD2, LMCD1, LMNB1, LMO1, LMO3, LMOD1, LOX, LOXL2, LOXL4, LPAR2, LPL, LRFN2, LRP11, LRR1, LRRC10B, LRRC2, LRRC32, LRRC34, LRRC45, LRRC58, LRRC66, LRRK2, LRRN3, LRRN4, LRRTM2, LRRTM3, LSAMP, LSS, LTAP1, LTB4R, LTBP2, LTN1, LURAP1L, LY6G5B, LYPD5, MACF1, MACROD1, MAD2L1, MAGED1, MAGI1, MALL, MAMDC2, MAN1A1, MAN1C1, MAP2, MAP3K2, MAPK4, MARCHF4, MAT1A, MATCAP1, MB, MBNL1, MBNL3, MBOAT4, MCAM, MCC, MCHR1, MCM10, MCM2, MCM3, MCM4, MCM5, MCM6, MCM7, MCM8, MCRIP1, MCRIP2, MDFI, MDP1, MED12L, MEF2C, MEGF9, MELK, MEP1B, MET, MGAM, MGST1, MICA, MINPP1, MIS18A, MKI67, MKNK2, MLKL, MLLT1, MLLT11, MMP1, MMP12, MMP28, MMP3, MMP9, MMRN1, MON2, MORC4, MPZ, MPZL2, MRC2, MRE11, MRGPRF, MRGPRX3, MRPL10, MRPL45, MRPS2, MSANTD4, MSI2, MT-CO2, MT-ND3, MT1A, MT1E, MT1F, MT1G, MT1H, MT1M, MT1X, MT2A, MTCL1, MTFP1, MTHFD1, MTHFD2, MTUS1, MUC13, MUC3A, MUC6, MVD, MYBL2, MYBPHL, MYC, MYCN, MYH14, MYH7, MYL9, MYLK4, MYO18B, MYOM1, MYT1L, NABP1, NACAD, NALCN, NALF1, NAV1, NAV2, NBEA, NBEAL1, NBEAL2, NBPF12, NCALD, NCAN, NCAPG2, NCAPH, NCF4, NCKAP1L, NCOA2, NCOA3, NDFIP1, NECTIN3, NEFM, NEGR1, NEK2, NELL2, NEMP1, NEU3, NEURL2, NEXMIF, NEXN, NFAM1, NFASC, NFIX, NFKBIZ, NGFR, NHLRC1, NHS, NID2, NKD1, NKD2, NKX2-3, NLE1, NLGN1, NLN, NLRP1, NME1, NMT2, NNMT, NOB1, NOCT, NOP58, NOS3, NPAS1, NPAS4, NPC2, NPHP4, NPHS1, NPM1, NPR1, NPTX1, NPTX2, NQO1, NQO2, NR0B1, NR1D1, NR2C2AP, NR2F1, NR4A2, NR4A3, NRGN, NRIP1, NRM, NRSN1, NSA2, NSG1, NSG2, NT5E, NTAN1, NTN1, NTNG2, NTRK2, NUAK1, NUCB2, NUDC, NUDT1, NUDT8, NUSAP1, NWD1, NXPH3, OAF, OAZ3, OGT, OLA1, OLFML1, OLFML2B, OPCML, OPRD1, ORAI1, ORAI2, ORC1, ORC6, OSBPL3, OSGIN1, OTOGL, OXA1L, P2RX2, P2RY1, P2RY8, P4HA3, PA2G4, PABPC4, PAG1, PAK3, PAK5, PALD1, PAM, PAMR1, PAPSS2, PAQR4, PARM1, PARP9, PAX4, PBLD, PCDH17, PCDH20, PCDHA10, PCDHA5, PCDHA6, PCDHA7, PCDHA8, PCDHB10, PCDHB11, PCDHB12, PCDHB15, PCDHB16, PCDHB3, PCDHB7, PCDHB8, PCDHB9, PCDHGA1, PCDHGA10, PCDHGA2, PCDHGA5, PCDHGA7, PCDHGB1, PCDHGC4, PCDHGC5, PCK1, PCLAF, PCSK1, PCYT2, PDE1B, PDE3A, PDE3B, PDE4C, PDE4D, PDE7B, PDGFRA, PDGFRL, PDIA2, PDLIM4, PDZK1, PDZRN4, PEAR1, PER3, PGD, PGGT1B, PGM2L1, PGM5, PGP, PHC3, PHF1, PHF19, PHF7, PHGDH, PHKG1, PHLDA1, PHLDA2, PHTF2, PHYH, PHYHD1, PIEZO2, PIGZ, PIK3R5, PIM1, PIM3, PIMREG, PIPOX, PITPNM1, PITPNM3, PKD2, PKMYT1, PKN3, PKNOX2, PLA1A, PLA2G1B, PLA2G7, PLAAT1, PLAC8, PLAU, PLCH2, PLEKHA4, PLEKHA6, PLEKHF1, PLEKHF2, PLEKHG4, PLEKHH1, PLEKHM3, PLK1, PLK2, PLOD2, PLPP3, PLPP4, PLTP, PLVAP, PLXNA4, PLXNB1, PMP22, PNLIP, PNLIPRP1, PNLIPRP2, PNRC2, POC1A, PODN, POLA2, POLE4, POLR1D, POLR1E, POLR3K, POMK, PON1, POTEI, POU2F2, POU3F1, PPARG, PPIA, PPIF, PPIL6, PPM1E, PPM1K, PPP1CB, PPP1R15A, PPP1R1A, PPP1R1C, PPP1R3B, PPP1R3C, PPP1R3E, PPP2R2B, PRAG1, PRC1, PRCP, PREX1, PRG4, PRKAA1, PRKACB, PRKAR1A, PRKAR2B, PRKCA, PRKCH, PRKX, PRODH, PROS1, PROSER2, PROX1, PRR11, PRR22, PRSS1, PRSS3, PRUNE2, PSAT1, PSIP1, PSMC3IP, PTAR1, PTGDS, PTGER4, PTGIR, PTGS2, PTN, PTPRB, PTPRD, PTPRU, PTPRZ1, PTTG1, PUS7L, PWWP3B, PXDC1, PYCARD, PYGL, QPCT, QPRT, RAB15, RAB19, RAB27A, RAB32, RAB3B, RAB3IL1, RAB42, RABGGTB, RACGAP1, RACK1, RAD51, RAD54L, RALYL, RAMP1, RANBP1, RASA2, RASAL3, RASD1, RASIP1, RASSF3, RBL1, RBM11, RBMS3, RC3H1, RCAN3, RCC1, RCL1, RCSD1, RECQL4, REEP1, REEP6, REG1A, REG1B, REG3A, REG3G, REL, REM2, RENBP, RFC2, RFC3, RFC5, RFLNB, RFTN1, RFX3, RGCC, RGS10, RGS16, RGS2, RGS22, RGS4, RGS7BP, RGS9, RHBDL2, RHD, RHNO1, RHOBTB3, RHOD, RHOG, RHOU, RIMS4, RMDN2, RMND1, RNASEH2A, RNASEH2B, RNF128, RNF150, RNF183, RNF186, RNF187, RNF19A, RPH3A, RPL11, RPL22, RPL22L1, RPL23, RPL24, RPL26, RPL35, RPL36, RPL36A, RPL36AL, RPL37, RPL39L, RPL7, RPL9, RPLP2, RPP40, RPS15A, RPS16, RPS18, RPS4Y1, RPSA, RPUSD4, RRAGC, RRAGD, RRM1, RRM2, RRS1, RSAD2, RSPH6A, RTN4R, RTP4, RUNX1, RUNX2, RXRG, S100A10, S100A14, S100A16, S100A4, S100A6, S100A8, S1PR1, SAA1, SAE1, SALL4, SAMD11, SAMD3, SAP30, SAPCD2, SAT2, SBK2, SCG2, SCN1B, SCN3A, SCN4B, SCN8A, SCN9A, SCRT1, SCTR, SDK2, SEC11C, SEL1L3, SEMA3C, SEMA3F, SEMA4B, SEMA6D, SEPTIN1, SEPTIN4, SERPINB2, SERPINE2, SERPINF1, SERTAD4, SERTM1, SFN, SFRP1, SFRP2, SFT2D2, SFXN4, SFXN5, SGCB, SGCZ, SGMS2, SH3BP4, SH3RF3, SH3TC2, SHCBP1, SHISA6, SHISA7, SHISAL1, SHMT1, SHMT2, SIGMAR1, SIK1, SIK2, SIL1, SIVA1, SIX4, SKA1, SKIL, SLC12A5, SLC13A4, SLC16A2, SLC16A6, SLC17A6, SLC17A7, SLC17A9, SLC18A2, SLC19A1, SLC25A34, SLC26A2, SLC26A8, SLC26A9, SLC2A13, SLC2A2, SLC2A4RG, SLC30A8, SLC35D3, SLC35F3, SLC35F4, SLC35G2, SLC36A4, SLC38A3, SLC38A5, SLC38A8, SLC39A10, SLC39A14, SLC39A5, SLC41A2, SLC43A1, SLC43A2, SLC43A3, SLC44A5, SLC45A3, SLC49A4, SLC4A5, SLC4A8, SLC5A1, SLC5A3, SLC5A4, SLC6A14, SLC6A17, SLC6A4, SLC6A6, SLC7A4, SLC8A1, SLC9B2, SLCO2B1, SLCO4A1, SLCO5A1, SLF1, SLFN13, SLIT2, SMAD6, SMAD7, SMAD9, SMAGP, SMARCA1, SMIM29, SMIM3, SMOC1, SMPDL3A, SMTN, SMYD5, SNAI1, SNAP25, SNAPC2, SNORC, SNTA1, SNX8, SOCS1, SORCS2, SOWAHC, SOX18, SOX5, SPAG1, SPAG5, SPC24, SPEG, SPICE1, SPIN4, SPN, SPOCD1, SPOCK1, SPP1, SPRED3, SPRY1, SPRY3, SPSB1, SPTB, SPTLC3, SQSTM1, SRCIN1, SRGN, SRPX2, SRXN1, SSTR1, ST8SIA1, ST8SIA3, STAT3, STC1, STC2, STMN1, STON1, STT3B, STX1A, SUGCT, SULF1, SULF2, SUSD2, SUSD4, SUV39H1, SVEP1, SYCN, SYDE1, SYF2, SYN1, SYNDIG1L, SYNGR4, SYNJ1, SYT16, SYT4, SYT5, SYT8, SYTL2, SYTL3, SZT2, TACC3, TAF1A, TAF1D, TAF9B, TAGLN, TALDO1, TAMM41, TANC2, TAOK1, TBC1D12, TBC1D31, TBC1D8B, TBX2, TBX3, TCAF2, TCF19, TCF21, TCF7, TCN1, TEDC2, TEKT2, TENM1, TENM4, TENT5A, TENT5C, TEP1, TF, TFAP4, TFF1, TFPI2, TGFB1, TGFBI, TGFBR2, TGM2, THBS2, THBS4, THEM5, THY1, TIE1, TIFA, TIGD3, TIMM13, TIMM9, TINCR, TK1, TKT, TLL2, TM4SF1, TM4SF18, TM6SF2, TMA16, TMEM119, TMEM130, TMEM132B, TMEM164, TMEM184A, TMEM200A, TMEM212, TMEM254, TMEM26, TMEM273, TMEM37, TMEM45A, TMEM52, TMEM64, TMEM65, TMEM69, TMOD1, TMPO, TMPRSS13, TMPRSS6, TMT1B, TMTC1, TNFAIP6, TNFRSF10A, TNFRSF11A, TNFRSF1B, TNNC1, TNNI2, TNS4, TOM1L2, TOMM20, TOMM34, TOMM40, TONSL, TOP2A, TOPBP1, TOR4A, TP53BP1, TPD52L1, TPH2, TPPP3, TPRN, TPX2, TREM1, TRIB3, TRIM16, TRIM9, TRIP13, TRO, TROAP, TRPC6, TRPM3, TRPM5, TRPM6, TRPV2, TRPV3, TSC22D1, TSPAN1, TSPAN11, TSPAN12, TSPAN4, TSPYL5, TSSK4, TSSK6, TTBK1, TTC7B, TTLL3, TUBA1A, TUBA1C, TUBB6, TXN, TXNDC11, TXNIP, TXNRD1, TXNRD3, TYMS, TYRO3, TZMP1, UAP1L1, UBA6, UBE2C, UBE2T, UBL4A, UBN2, UBXN1, UBXN10, UCN3, UGDH, UGT2B15, UGT2B7, UHRF1, UNC13A, UNC5A, UNC5C, UNC5CL, UNC5D, UNC80, UPK1B, UQCRFS1, USP15, USP35, USP43, UTP14A, VAT1L, VAV3, VDR, VNN1, VOPP1, VPS13C, VSIG8, VWA5B1, VWA7, VWC2L, WBP2, WBP2NL, WDFY2, WDFY3, WDR44, WDR62, WDR76, WDSUB1, WHRN, WNK3, WNT5A, WNT7A, WSCD2, XPR1, XYLT1, YARS1, YBX3, YEATS4, ZBTB26, ZBTB7C, ZC3H12A, ZC3H12C, ZC3H8, ZCCHC12, ZCCHC3, ZCWPW1, ZDHHC17, ZDHHC2, ZDHHC20, ZDHHC23, ZEB2, ZFAND4, ZFHX4, ZFR2, ZG16B, ZIM2, ZNF117, ZNF189, ZNF300, ZNF334, ZNF354C, ZNF365, ZNF366, ZNF367, ZNF441, ZNF462, ZNF485, ZNF503, ZNF524, ZNF540, ZNF581, ZNF583, ZNF644, ZNF681, ZNF711, ZNF774, ZNG1B, ZPLD1, ZSCAN12, ZSCAN23, ZSWIM5, ZWINT, ZXDB
